Paper: PMC2883723
Source: Rummagene, which extracts columns of genes from supplementary tables. Genes are given as human symbols even where the study used another organism, and not in the table's order.

Column: v1.xml-Table_2-Closest_gene
Genes (12): RFC3, ZCCHC2, TOMM40, GSC, RCAN2, TTLL7, GHITM, SSBP3, SASH1, MN1, PAX2, PRKG1
